Gene lists read by software from the paper's tables and supplementary files (Rummagene). Names were converted to human gene symbols, whatever the organism studied; row order is not kept.

Genes (5): CCL2, CXCL2, IL6, MMP13, TNF
Column: main.pdf-5-SYNOVIAL_FLUID

Paper: PMC9718344
